Paper: PMC3590172
Gene lists read by software from the paper's tables and supplementary files (Rummagene). Names were converted to human gene symbols, whatever the organism studied; row order is not kept.

Column: pone.0058849.s002.xlsx-Supplementary_TableX-Gene_Symbol
Caption: the 19 genes potentially targeted by hsa-miR-302b as identified using MAGIA (q value <0.1, **Table S1**)  MAGIA output representing 699 interactions between miRNA and mRNA of CpG-ODN-treated tumors with q value<0.1. (XLSX)  Click here for additional data file
Genes (481): ABCB1 ABL1 ABR ABRAXAS2 ACAP2 ACSL4 ACTN1 ADAM10 ADAMTSL2 ADGRL2 AEBP2 AGAP3 AGGF1 AGO1 AJAP1 AKAP8 AMN1 AMOTL1 ANKMY2 ANKRD13C AP2B1 ARHGAP1 ARHGEF10 ARHGEF12 ARID2 ARL17A ARL3 ARL4A ASB6 ASXL2 ATAD2 ATG14 ATMIN ATP6V1C1 BCAP29 BCL2L1 BCL7B BCLAF1 BLCAP BMP2 BRPF1 BRWD1 BTBD3 BTF3 BTG3 C1orf198 C2CD2 C9orf72 C9orf78 CA5B CALM1 CALML4 CAMSAP1 CAPN5 CAPNS1 CAST CCDC120 CCDC28A CCDC6 CCDC68 CCN2 CCND1 CDC42 CDC42SE2 CDH5 CDK18 CDK8 CDR2L CEBPA CENPF CEP170B CGGBP1 CGNL1 CHD9 CHMP2B CILK1 CLIP4 CLTC CMIP CMPK1 CNNM2 CNNM4 CNPY4 COA6 COG3 COPRS CREBZF CRIM1 CRTAP CRY2 CSDE1 CSNK1G3 CTDP1 CTDSP2 CTSO CTTN CXADR CYP20A1 DAG1 DAPK1 DCAF12 DCP1A DCP2 DCTD DCTN5 DDX39A DEDD DEF8 DENND10 DENND2C DESI2 DHX35 DIPK1A DNAJC15 DNM3 DOCK7 DOLPP1 DORIP1 DYRK1A DYRK2 EDA EIF3J EIF4EBP2 EIF5A2 ELAPOR1 EMC4 EMC7 EMC8 EPB41L1 ERI1 ETNK1 ETV6 EXOC5 FAF2 FAM168B FAM53C FAM8A1 FAM91A1 FBXL2 FBXO21 FBXO33 FBXO34 FBXW11 FEM1C FHIP2A FHIP2B FOSL2 FYCO1 FZD5 GAB2 GABARAPL1 GALNT1 GCNT1 GCSH GDE1 GGA2 GIT1 GIT2 GLRX5 GLS GOLGA1 GPC1 GPKOW GPT2 GRB2 GRSF1 GSG1L GUCD1 H2AZ2 H3-3B HAPSTR1 HDAC4 HEG1 HERPUD2 HGS HIF1AN HMGA2 HNRNPUL2 HS2ST1 ILF3 ING1 INHBB INTS6 IPCEF1 IQSEC1 IRAK1 IRF2BP2 IRF9 IRS2 ITGB8 JADE2 KAT7 KATNB1 KBTBD2 KCNJ14 KDM5A KIAA1143 KIF23 KIF3B KLHL20 KLHL28 KMT5A KPNA1 KPNA3 KRAS KTN1 LACTB2 LAMA2 LARP1 LARP4B LIFR LIN54 LMBRD2 LMTK2 LRATD2 LRRC1 LRRC59 LRRC8E LSM14A MAP1LC3B MAP3K11 MB21D2 MBD1 MCMBP MED13 MED26 MED27 MED28 MEF2A MEF2D MEGF9 MET METTL9 MFAP3L MFAP5 MGA MGAT4A MIDEAS MIEF1 MIER1 MLLT6 MMP3 MOB1B MOB4 MPZL1 MTHFSD MTMR2 MTMR4 MTURN MXD4 MXRA5 MYH10 MYO10 MYO5A NDFIP2 NECTIN1 NECTIN2 NF1 NFKBIB NFYA NMT1 NNT NR1D2 NRP2 NUAK1 NUFIP2 NXT2 OCRL PAK1 PANX2 PARP1 PARVA PATL1 PAX8 PCGF2 PCGF5 PCNX1 PDHA1 PELI2 PEX19 PEX5 PFKP PHACTR2 PHC3 PHLDA3 PIGH PIK3R1 PIP4K2C PIP4P1 PISD PITPNB PKNOX1 PLA2G15 PLEKHA3 PLLP PLPP1 PPARA PPARD PPP1CC PPP1R10 PPP2R2C PPP2R5C PPP6R3 PPTC7 PRELID3B PRICKLE4 PRKAB1 PRKAB2 PRKAR2A PROS1 PRPF38A PRRC2A PTPRJ PXYLP1 QKI RAB11FIP2 RAB12 RAB1B RAB22A RAB35 RAB3IP RAB40B RAB40C RAB43 RAB5C RAB7A RABEP1 RAD23B RANBP9 RAP1B RASSF5 RAVER2 RBBP6 RETREG2 RGMB RGS2 RIMS3 RNF10 RNF126 RNF138 RNF19A RNF214 RNF38 RNF4 RPS6KA2 RSBN1 RTF1 RWDD2A RXRA RYBP SASH1 SC5D SCAMP3 SECISBP2L SERPINB9 SET SETD1A SGK1 SGMS2 SH2B1 SH3BP4 SH3GLB1 SHANK3 SHC1 SKP1 SLC25A23 SLC39A3 SLC44A1 SLC49A4 SLC6A6 SLC6A8 SLC9A2 SNTA1 SNX2 SNX30 SOCS2 SOS1 SP2 SPRED1 SRI SRPK2 SRPRA SRSF7 SS18L1 SSH2 STAM STARD7 STC1 STIM1 STX5 SWAP70 SYDE1 TAB3 TBC1D12 TBC1D22B TEF TENT5A TFDP1 TGDS TGFBR2 TGFBR3 THAP10 TIGAR TIMM23 TLE4 TLK2 TMEM115 TMEM167B TMEM217 TMEM59 TMEM9 TMPPE TMUB2 TNFAIP1 TNRC6B TP53INP1 TP53INP2 TPD52 TRAK1 TRAM1 TRIAP1 TRIM37 TRIM52 TSKU TSPAN9 TSPYL2 TTPAL TWF1 TXNIP TYW3 UBAP1 UBE2G1 UBE2L3 UBE2V1 UBFD1 UBL3 UBOX5 UBR3 UBTD1 UGT2B28 USP3 USP35 USP37 UVRAG VAMP3 VAMP7 VLDLR VPS33B VPS4A VSIR WBP11 WDCP WDFY3 WDR37 WDR45B YES1 YOD1 YPEL5 ZBED4 ZBTB33 ZBTB44 ZBTB45 ZC3H6 ZFAND3 ZFAND5 ZFP91 ZHX3 ZMAT5 ZNF138 ZNF207 ZNF24 ZNF260 ZNF282 ZNF362 ZNF618 ZNF622 ZNF687 ZNF746 ZNF800 ZSCAN29 ZZEF1
